Paper: PMC7381609
Source: Rummagene, which extracts columns of genes from supplementary tables. Genes are given as human symbols even where the study used another organism, and not in the table's order.

Column: 41467_2020_17127_MOESM3_ESM.xlsx-Figure_1B-1-Unnamed_1
Genes (117): GC, CNTN5, ANKRD30B, GPRIN2, OR9G1, ZNF493, MUC12, KCNQ2, FGFR3, STAG2, BRCA1, ARID1A, MUC7, PSPH, GLI3, HLA-B, CTNNB1, ANKRD36, VPS13A, FLT3, TSC1, CDH23, BAP1, RELN, SDHC, CEBPA, XRCC6, ESX1, ABCG2, MRE11, CIC, TAS2R46, CACNA1A, PDE4DIP, KCNJ12, CCDC15, PLCE1, DCLRE1C, MMS19, HOMEZ, KIAA0040, EWSR1, PTEN, ACVR1B, TAS2R43, COL6A2, GNAS, TNFAIP3, MUC16, EZH2, REG3A, KRTAP4-3, DICER1, ERBB4, APEX2, MTHFR, RNF43, TP53BP1, PRSS3, PRKDC, TSHR, ERBB3, GXYLT1, TSC2, ODAD2, CST3, MEN1, ZAN, RP1L1, KIF25, B3GNT6, TAS2R31, TAS2R19, BCLAF1, EXO1, ETV5, KIAA1217, BRCA2, MADCAM1, IGF1R, GSDMB, RARA, DMBT1, ROS1, ANKRD30A, COL3A1, ZNF844, FANCD2, USH2A, DRC8, TGFBR2, RECQL5, ALAD, USH1C, MTHFD1, MUC2, NOTCH1, GRIN3B, PABPC3, ZNF233, GUCY2D, SLC25A5, CHIT1, REST, UQCRFS1, WAS, RPTN, ASXL1, TP53, MEFV, PRIM2, HERC2, CREBBP, NOTCH3, ZNF737, PABPC1, MYO5B

Column: 41467_2020_17127_MOESM3_ESM.xlsx-Sup_Table_2-1-Unnamed_1
Genes (466): TTC7B, H3C10, DSCAM, COPB1, ABLIM2, SLC2A6, SLC36A3, GPR155, AFAP1, LAMA1, ZDHHC18, NPEPPS, POLR3GL, CDC123, TRDN, PXMP4, NUDCD1, ALS2, CACNA1F, ZNF843, TMEM260, DNAAF1, IGSF9, SLC8A2, PGK2, CANT1, CTNNA3, LPCAT1, CDH8, ZNF324B, ARIH1, GTF3C1, CD163L1, TMPRSS2, ZNF318, IGF2BP1, LIN7B, ECE2, ABCA1, NFIA, ASTN1, POLA1, FAM110D, ZBTB20, F10, FETUB, RP2, RNF40, JAG1, SRPRB, TAOK1, SLC22A14, MORN5, CRACR2A, SLC17A9, BAAT, MMP12, SAAL1, SLC7A4, SGO1, REN, BRWD3, VPS13C, CNOT10, HAS2, KMT2B, SOAT2, PHC3, SIN3A, OR6C4, CDH6, THAP11, VPS37B, NRCAM, SKIDA1, WIPF1, OR1S2, CASKIN2, DUSP6, AGAP3, MINDY3, ESAM, TMEM40, RINT1, ATP13A5, TRA2B, ATP1A2, ARPP19, TMEM102, ATP2B1, ENOPH1, CHRNA9, TTN, MPDZ, KDR, DNAH17, GRK7, HIVEP1, ADAM10, PSKH2, IDH1, OPN4, ADRA2C, LYPD6, COMMD3-BMI1, FN1, PEX6, AFF3, NLRP4, KLHL33, TULP1, NAB1, GDAP2, CCDC60, FAM180A, CHRD, SYDE1, NPAS2, SIVA1, ZNF558, SULF2, STARD13, MYOD1, C1QB, IKBKE, ACTC1, DUOX1, SLC35F1, STIM2, RBM26, MAP2, ORC4, CYP27A1, STRN, CLDN17, TMEM184C, RYR2, RIGI, NF1, LAMB4, MASTL, ENTPD3, FREM2, SLC35A2, LAMA3, OR9G4, HCRTR2, ZNF681, MOGS, WDFY3, MBOAT1, TSC22D2, USP1, EIF4E1B, VTI1A, ZNF564, SV2B, AGTR2, PARP4, WDFY4, DNAH5, BLTP2, CHST6, PLEC, EXOC8, LINS1, RACGAP1, SERPINI1, POLI, NCKAP1, CAMSAP1, FMO5, TAOK3, TAF1L, CCR1, GSPT2, ATRAID, NKX6-1, TALDO1, TBX10, DNAAF19, FRAS1, OR6A2, CMYA5, MSL3, TCF7, ADAMTS3, SSRP1, PLCH1, GPR158, FREM1, CDH9, STON1-GTF2A1L, ZFAT, PHRF1, GRM6, GLI2, CPLANE1, PRR14L, LGALSL, LGALS4, VCAN, DTHD1, CAMKMT, MAMLD1, HAAO, HR, IL27RA, GNG10, CREBBP, ABCC12, LRP2, CNTN1, APPL1, SLC6A18, GALNT9, SAMD4A, CCDC184, HIPK3, TERB1, SGSM1, KIF21A, ZNF688, ATP6V1C1, RUNDC1, AZU1, DPP6, POGLUT1, ATP13A4, MARK3, TIMM50, E2F3, ITGA3, CLUL1, KLK14, TRPC4, PRDX4, CCDC166, FAT4, TRPM3, PTPRH, BCAN, NCOR1, JAML, TRIM71, ZFC3H1, ZNF19, CIBAR1, ZNF197, PLCB1, LATS2, DNAH7, SRC, PADI6, CYP20A1, EMG1, MADD, DOC2B, MIA2, PGPEP1, CLIP2, PIK3C2G, TSC1, FRK, RPUSD4, EXO1, VARS2, SLC2A12, CSTB, LRTM3, SERF2, UGT3A2, ARHGAP25, LZTS3, ASPH, CLCN1, PKD1L1, TTC23L, DENND5B, MUC16, PREX2, MAPK14, RAB27B, C1orf87, SSX2IP, CHRNB3, CACNA1H, TRO, TM6SF1, COL16A1, KLHL42, SF3A3, DSG3, RNF10, DDHD1, PTK2B, TCHHL1, WRN, NARS2, MIGA2, STOML3, RIMS1, UNC5D, BPIFB2, GMPR, ELAVL3, EPYC, FBN2, GIMAP7, EPS8L3, RIF1, TMEM39B, ZNF703, ZNF669, CC2D1A, IQUB, MYBPC2, SRL, LHPP, CNGB1, SCNN1D, ARHGAP32, PRKDC, SLC17A6, CSRP1, ARHGEF17, KRT82, KCNH7, KCNF1, ZNF182, NXPE1, IRX2, RAD9B, PDZD2, NELFB, DIPK1C, ABCA10, DHH, EVC2, COA8, SPAG17, SCN1A, F12, SFXN1, TWSG1, ZCCHC13, KIF3A, SPATA31H1, CEMIP, SFMBT1, HCFC2, SP9, RHOF, DPH2, AGBL1, EIF3I, PHOSPHO2, EIF5B, CDK13, NEDD4L, XPO1, SLC4A11, GUCY2D, KLHL15, BRCA1, GRK3, RSU1, SULT1C2, KRABD2, ARHGAP24, HIVEP3, CTDSP2, OR10H3, SLC25A42, GPALPP1, ZNF568, SCGB1D1, CPAP, SRI, H1-2, VWF, SYNE1, ADAMTS15, SLC25A48, C18orf21, TRA2A, RCBTB2, SPATA31E1, BCAT2, SLC23A3, DET1, RCCD1, COL2A1, FAM184B, GNAT3, LRRC1, CDK5RAP2, NOX5, ABCA3, ZIM3, IL2RG, LYST, DNAH11, CACNA1B, TMEM259, CYP26B1, MYH7B, CRYBG2, FGD1, NPHS1, MMS19, FAP, DRC3, TRIM27, HBM, PACSIN3, ZNF292, IRGC, TFRC, ARFGEF3, TRIM17, DGKZ, ATP1A4, TNFSF14, CFAP44, CCDC142, PCBP2, HRC, RBMXL3, UBR1, NAPA, KRT79, CD109, PAX1, FAM186B, BFSP1, HNRNPDL, TSPAN18, PNPLA7, PABPN1L, CACHD1, GSX1, AKIRIN2, TP53, BRD8, CILP, TNRC6B, RYR1, DYSF, GPM6A, CAPS2, MEFV, ANKRD2, ZGRF1, PEPD, AMPD1, EP300, SYTL4, FADS2, ZC2HC1B, PDHA2, KIAA0319, MGAM, KCP, MKI67, ARHGEF2

Column: 41467_2020_17127_MOESM3_ESM.xlsx-Sup_Table_2-2-Unnamed_11
Genes (8): EGFR, CDKN2C, CTNNB1, FGFR1, MAML1, CCNE1, RB1, AKT1

Column: 41467_2020_17127_MOESM3_ESM.xlsx-Sup_Table_2-2-Unnamed_12
Genes (26): CIITA, DST, CSMD1, LRP1B, ARID2, ZNF331, GRIN2B, MUC17, IRAK4, CCNE1, ADCK1, RB1, FSTL3, CDKN2C, TRIM28, PPP2R1A, PAK1, AKT1, RIMS1, IL1RAPL2, KTN1, TET1, CSNK1A1L, GSK3B, PIK3CD, CLK4
